Paper: PMC10115638 (part 2 of 6)
Source: Rummagene, which extracts columns of genes from supplementary tables. Genes are given as human symbols even where the study used another organism, and not in the table's order.

Column: 41591_2023_2255_MOESM4_ESM.xlsx-PA_midline_deletions-Unnamed_25
Caption: methylation classes (Fig. 1c, Extended Data Fig. 1 and Supplementary Table 1). Besides LGG (**2**)  Supplementary Table 2
Genes (1108): AANAT, AARSD1, AATF, ABCA10, ABCA5, ABCA6, ABCA8, ABCA9, ABCC3, ABHD15, ABI3, ABR, ACACA, ACADVL, ACAP1, ACBD4, ACE, ACLY, ACOX1, ACSF2, ACTG1, ADAM11, ADAP2, ADORA2B, ADPRM, AFMID, AIPL1, AKAP1, AKAP10, ALDH3A1, ALDH3A2, ALDOC, ALKBH5, ALOX12, ALOX12B, ALOX15, ALOX15B, ALOXE3, ALYREF, AMZ2, ANAPC11, ANKFN1, ANKFY1, ANKRD13B, ANKRD40, ANKRD40CL, AOC2, AOC3, AP2B1, APOH, APPBP2, ARHGAP23, ARHGAP27, ARHGAP44, ARHGDIA, ARHGEF15, ARL16, ARL17A, ARL17B, ARL4D, ARL5C, ARMC7, ARRB2, ARSG, ASB16, ASGR1, ASGR2, ASIC2, ASPA, ASPSCR1, ATAD5, ATP1B2, ATP2A3, ATP5MC1, ATP5PD, ATP6V0A1, ATPAF2, ATXN7L3, AURKB, AXIN2, B4GALNT2, B9D1, BACC1, BAHCC1, BAIAP2, BCAS3, BCL6B, BECN1, BHLHA9, BIRC5, BLMH, BLTP2, BORCS6, BPTF, BRCA1, BRIP1, BTBD17, C17orf100, C17orf107, C17orf58, C17orf67, C17orf75, C17orf78, C1QBP, C1QL1, C1QTNF1, CA10, CA4, CACNA1G, CACNB1, CACNG1, CACNG4, CACNG5, CALCOCO2, CAMKK1, CAMTA2, CANT1, CARD14, CASC3, CASKIN2, CAVIN1, CBX1, CBX2, CBX4, CBX8, CCDC137, CCDC144A, CCDC40, CCDC42, CCDC43, CCDC47, CCDC57, CCL1, CCL11, CCL13, CCL14, CCL15, CCL16, CCL18, CCL2, CCL23, CCL3, CCL3L1, CCL3L3, CCL4, CCL4L1, CCL4L2, CCL5, CCL7, CCL8, CCR10, CCR7, CCT6B, CD300A, CD300C, CD300E, CD300LB, CD300LD, CD300LF, CD300LG, CD68, CD7, CD79B, CDC27, CDC42EP4, CDC6, CDK12, CDK3, CDK5R1, CDK5RAP3, CDR2L, CDRT15, CDRT15L2, CDRT4, CENPV, CEP112, CEP95, CFAP52, CFAP97D1, CHAD, CHCT1, CHD3, CHMP6, CHRNB1, CHRNE, CISD3, CLDN7, CLEC10A, CLTC, CNP, CNTD1, CNTNAP1, CNTROB, COA3, COASY, COG1, COIL, COL1A1, COPRS, COPS3, COPZ2, CORO6, COX10, COX11, CPD, CPSF4L, CRHR1, CRK, CRLF3, CRYBA1, CSF3, CSH1, CSH2, CSHL1, CSNK1D, CTC1, CTDNEP1, CTNS, CUEDC1, CWC25, CXCL16, CYB561, CYB5D1, CYB5D2, CYBC1, CYGB, CYTH1, DBF4B, DCAF7, DCAKD, DCXR, DDX42, DDX5, DDX52, DERL2, DGKE, DHRS11, DHRS13, DHRS7B, DHRS7C, DHX33, DHX40, DHX58, DHX8, DLG4, DLX3, DLX4, DNAAF19, DNAH17, DNAH2, DNAH9, DNAI2, DNAJC7, DOC2B, DPH1, DRC3, DRG2, DUS1L, DUSP14, DUSP3, DVL2, DYNLL2, EFCAB13, EFCAB3, EFCAB5, EFNB3, EFTUD2, EIF1, EIF4A1, EIF4A3, EIF5A, ELAC2, ELP5, EMC6, EME1, ENDOV, ENGASE, ENO3, ENPP7, EPN2, EPN3, EPOP, EPX, ERAL1, ERBB2, ERLN, ERN1, ETV4, EVI2A, EVI2B, EVPL, EVPLL, EXOC7, EZH1, FAAP100, FADS6, FAM117A, FAM171A2, FAM20A, FAM222B, FASN, FBF1, FBXL20, FBXO39, FBXO47, FBXW10, FBXW10B, FDXR, FGF11, FKBP10, FLCN, FLII, FLOT2, FMNL1, FN3K, FN3KRP, FNDC8, FOXJ1, FOXK2, FOXN1, FOXO3B, FSCN2, FTSJ3, FXR2, FZD2, G6PC1, G6PC3, GAA, GABARAP, GALK1, GALR2, GAS2L2, GAS7, GAST, GCGR, GDPD1, GEMIN4, GFAP, GGA3, GGNBP2, GGT6, GH1, GH2, GHDC, GID4, GIP, GIT1, GJC1, GJD3, GLOD4, GLP2R, GLTPD2, GNA13, GNGT2, GOSR1, GOSR2, GP1BA, GPATCH8, GPR142, GPR179, GPRC5C, GPS1, GPS2, GRAP, GRAPL, GRB2, GRB7, GRIN2C, GRN, GSDMA, GSDMB, GUCY2D, H3-3B, HAP1, HASPIN, HCRT, HDAC5, HEATR6, HEATR9, HELZ, HES7, HEXD, HEXIM1, HEXIM2, HGS, HIC1, HID1, HIGD1B, HLF, HNF1B, HOXB1, HOXB13, HOXB2, HOXB3, HOXB4, HOXB5, HOXB6, HOXB7, HOXB8, HOXB9, HROB, HS3ST3A1, HS3ST3B1, HSD17B1, HSF5, HSPB9, ICAM2, IFI35, IFT20, IGF2BP1, IGFBP4, IKZF3, IL40, INCA1, INPP5K, INTS2, ITGA2B, ITGA3, ITGAE, ITGB3, ITGB4, JMJD6, JPT1, JUP, KANSL1, KAT2A, KAT7, KCNAB3, KCNH4, KCNH6, KCNJ12, KCNJ16, KCNJ18, KCNJ2, KCTD11, KCTD2, KDM6B, KIAA0753, KIF18B, KIF19, KIF1C, KIF2B, KLHL10, KLHL11, KPNA2, KPNB1, KRABD2, KRT10, KRT12, KRT13, KRT14, KRT15, KRT16, KRT17, KRT19, KRT20, KRT222, KRT23, KRT24, KRT25, KRT26, KRT27, KRT28, KRT31, KRT32, KRT33A, KRT33B, KRT34, KRT35, KRT36, KRT37, KRT38, KRT39, KRT40, KRT9, KRTAP1-1, KRTAP1-3, KRTAP1-5, KRTAP16-1, KRTAP17-1, KRTAP2-1, KRTAP2-2, KRTAP2-4, KRTAP3-1, KRTAP3-2, KRTAP3-3, KRTAP4-1, KRTAP4-11, KRTAP4-12, KRTAP4-2, KRTAP4-3, KRTAP4-4, KRTAP4-5, KRTAP4-6, KRTAP4-7, KRTAP4-8, KRTAP4-9, KRTAP9-1, KRTAP9-2, KRTAP9-3, KRTAP9-4, KRTAP9-8, KRTAP9-9, KSR1, LASP1, LGALS3BP, LGALS9, LGALS9B, LGALS9C, LHX1, LIAT1, LIG3, LIMD2, LLGL1, LLGL2, LMTK1, LOC728392, LPO, LRRC37A, LRRC37A2, LRRC37A3, LRRC37B, LRRC3C, LRRC45, LRRC46, LRRC59, LRRC75A, LSM12, LUC7L3, LYRM9, LYZL6, MAFG, MAP2K3, MAP2K4, MAP2K6, MAP3K14, MAP3K3, MAPK7, MAPT, MARCHF10, MBTD1, MCRIP1, MED1, MED11, MED13, MED24, MED31, MED9, MEIOC, MEOX1, METRNL, METTL16, METTL23, METTL2A, MFAP4, MFSD11, MFSD6L, MGAT5B, MIEF2, MIEN1, MIF4GD, MILR1, MINK1, MIS12, MKS1, MLLT6, MLX, MMD, MMP28, MNT, MPDU1, MPO, MPP2, MPP3, MPRIP, MRC2, MRM1, MRM3, MRPL10, MRPL12, MRPL27, MRPL38, MRPL45, MRPL58, MRPS23, MRPS7, MSI2, MSL1, MTMR4, MTNAP1, MXRA7, MYADML2, MYBBP1A, MYCBPAP, MYH1, MYH10, MYH13, MYH2, MYH3, MYH4, MYH8, MYL4, MYO15A, MYO15B, MYO18A, MYO19, MYO1C, MYO1D, MYOCD, NAA38, NACA2, NAGLU, NAGS, NARF, NAT9, NATD1, NBR1, NCBP3, NCOR1, NDEL1, NDUFAF8, NEK8, NEURL4, NEUROD2, NF1, NFE2L1, NGFR, NHERF1, NKIRAS2, NLE1, NLGN2, NLK, NLRP1, NME1, NME1-NME2, NME2, NMT1, NOG, NOL11, NOS2, NOTUM, NPB, NPEPPS, NPLOC4, NPTX1, NR1D1, NSF, NSRP1, NT5C, NT5C3B, NT5M, NTN1, NUFIP2, NUP85, NUP88, NXN, NXPH3, ODAD4, ODF4, OGFOD3, OMG, OR1A1, OR1A2, OR1D2, OR1D4, OR1D5, OR1E1, OR1E2, OR1G1, OR3A1, OR3A2, OR3A3, OR4D1, OR4D2, ORMDL3, OSBPL7, OTOP2, OTOP3, OVCA2, OXLD1, P2RX1, P2RX5, P3H4, P4HB, PAFAH1B1, PCGF2, PCTP, PCYT2, PDE6G, PDK2, PECAM1, PELP1, PEMT, PER1, PEX12, PFAS, PFN1, PGAP3, PGBDF, PGS1, PHB1, PHF12, PHF23, PHOSPHO1, PIGL, PIGS, PIGW, PIK3R5, PIK3R6, PIMREG, PIP4K2B, PIPOX, PIRT, PITPNA, PITPNC1, PITPNM3, PLCD3, PLD2, PLD6, PLEKHH3, PLEKHM1, PLSCR3, PLXDC1, PMP22, PNMT, PNPO, POLDIP2, POLG2, POLR2A, PPM1D, PPM1E, PPP1R1B, PPP1R27, PPP1R9B, PPY, PRAC1, PRAC2, PRCD, PRKAR1A, PRKCA, PROCA1, PRPF8, PRPSAP1, PRPSAP2, PRR11, PRR15L, PRR29, PSMB3, PSMB6, PSMC3IP, PSMC5, PSMD11, PSMD12, PSMD3, PSME3, PTRH2, PVALEF, PYCR1, PYY, QRICH2, QTGAL, RAB11FIP4, RAB34, RAB37, RAB40B, RAB5C, RABEP1, RAC3, RAD51C, RAD51D, RAI1, RAMP2, RANGRF, RAP1GAP2, RAPGEFL1, RARA, RASD1, RASL10B, RBFOX3, RCVRN, RDM1, RECQL5, RETREG3, RFFL, RFLNB, RFNG, RGS9, RHBDF2, RHBDL3, RHOT1, RILP, RNASEK, RND2, RNF112, RNF135, RNF157, RNF167, RNF213, RNF222, RNF43, RNFT1, RPA1, RPAIN, RPH3AL, RPL19, RPL23, RPL23A, RPL26, RPL27, RPL38, RPRML, RPS6KB1, RPTOR, RSAD1, RSKR, RTN4RL1, RUNDC1, RUNDC3A, SACK1G, SAMD14, SAP30BP, SARM1, SAT2, SCARF1, SCIMP, SCN4A, SCO1, SCPEP1, SCRN2, SDF2, SDK2, SEBOX, SEC14L1, SECTM1, SENP3, SEPTIN4, SEPTIN9, SERPINF1, SERPINF2, SEZ6, SGCA, SGSH, SGSM2, SHBG, SHISA6, SHMT1, SHPK, SIRT7, SKA2, SKAP1, SLC13A2, SLC13A5, SLC16A11, SLC16A13, SLC16A3, SLC16A5, SLC16A6, SLC25A10, SLC25A11, SLC25A19, SLC25A35, SLC25A39, SLC26A11, SLC2A4, SLC35B1, SLC35G3, SLC35G6, SLC38A10, SLC38A12, SLC39A11, SLC43A2, SLC46A1, SLC47A1, SLC47A2, SLC4A1, SLC52A1, SLC5A10, SLC6A4, SLFN11, SLFN12, SLFN12L, SLFN13, SLFN14, SLFN5, SMARCD2, SMARCE1, SMCR8, SMG6, SMG8, SMIM5, SMTNL2, SMURF2, SMYD4, SNF8, SNX11, SOCS3, SOCS7, SOST, SOX15, SOX9, SP2, SP6, SPACA3, SPAG5, SPAG7, SPAG9, SPATA20, SPATA22, SPATA32, SPDYE4, SPECC1, SPEM1, SPEM2, SPHK1, SPMAP1, SPNS2, SPNS3, SPOP, SPPL2C, SRCIN1, SREBF1, SRP68, SRR, SRSF1, SRSF2, SSH2, SSTR2, ST6GALNAC1, ST6GALNAC2, STAC2, STARD3, STAT3, STAT5A, STAT5B, STH, STRADA, STX8, STXBP4, SUMO2, SUPT4H1, SUPT6H, SUZ12, SYNGR2, SYNRG, TAC4, TACO1, TADA2A, TAF15, TANC2, TAOK1, TAX1BP3, TBC1D16, TBC1D26, TBC1D28, TBC1D3, TBC1D3B, TBC1D3C, TBC1D3F, TBC1D3G, TBC1D3H, TBCD, TBKBP1, TBX2, TBX21, TBX4, TCAP, TEFM, TEKT1, TEKT3, TEN1, TEPSIN, TEX14, TEX19, TEX2, THRA, TIMM22, TIMP2, TK1, TLCD1, TLCD2, TLCD3A, TLK2, TM4SF5, TMC6, TMC8, TMEM100, TMEM101, TMEM102, TMEM106A, TMEM107, TMEM11, TMEM132E, TMEM220, TMEM235, TMEM256, TMEM88, TMEM92, TMEM94, TMEM95, TMEM97, TMEM98, TMIGD1, TMUB2, TNFAIP1, TNFRSF13B, TNFSF12, TNFSF12-TNFSF13, TNFSF13, TNK1, TNRC6C, TNS4, TOB1, TOM1L1, TOM1L2, TOP2A, TOP3A, TP53, TP53I13, TRAF4, TRAPPC1, TRARG1, TRIM16, TRIM25, TRIM37, TRIM47, TRIM65, TRPV1, TRPV2, TRPV3, TSEN54, TSPAN10, TSPOAP1, TSR1, TTC19, TTLL6, TTYH2, TUBD1, TUBG1, TUBG2, TVP23B, TVP23C-CDRT4, TXNDC17, UBALD2, UBB, UBE2G1, UBE2O, UBE2Z, UBTF, ULK2, UNC119, UNC13D, UNC45B, UNK, USH1G, USP22, USP32, USP36, USP43, USP6, UTP18, UTP6, UTS2R, VAMP2, VAT1, VCF1, VEZF1, VMA12, VMO1, VMP1, VPS25, VPS53, VTN, WBP2, WDR45B, WDR81, WFIKKN2, WIPF2, WIPI1, WNK4, WNT3, WNT9B, WRAP53, WSB1, WSCD1, XAF1, XYLT2, YBX2, YPEL2, YWHAE, ZACN, ZBTB4, ZFP3, ZMYND15, ZNF18, ZNF207, ZNF232, ZNF286A, ZNF287, ZNF385C, ZNF594, ZNF624, ZNF652, ZNF750, ZNF830, ZNHIT3, ZPBP2, ZSWIM7, ZZEF1

Column: 41591_2023_2255_MOESM4_ESM.xlsx-PA_midline_deletions-Unnamed_26
Caption: methylation classes (Fig. 1c, Extended Data Fig. 1 and Supplementary Table 1). Besides LGG (**2**)  Supplementary Table 2
Genes (255): ABHD3, ACAA2, ADCYAP1, ADNP2, AFG3L2, AKAIN1, ALPK2, ANKRD12, ANKRD29, ANKRD30B, APCDD1, AQP4, ARHGAP28, ARK2C, ARK2N, ASXL3, ATP5F1A, ATP8B1, ATP9B, B4GALT6, BCL2, BOD1L2, C18orf21, C18orf32, C18orf54, C18orf63, CABLES1, CABYR, CBLN2, CCBE1, CCDC102B, CCDC178, CCDC68, CD226, CDH19, CDH2, CDH20, CDH7, CELF4, CEP192, CEP76, CETN1, CFAP53, CHMP1B, CHST9, CIDEA, CLUL1, CNDP1, CNDP2, COLEC12, CPLX4, CTAGE1, CTDP1, CTIF, CXXC1, CYB5A, DCC, DIPK1C, DLGAP1, DOK6, DSC1, DSC2, DSC3, DSEL, DSG1, DSG2, DSG3, DSG4, DTNA, DYM, DYNAP, ELAC1, ELOA2, ELP2, EMILIN2, ENOSF1, EPB41L3, EPG5, ESCO1, FBXO15, FECH, FHOD3, GALNT1, GALR1, GAREM1, GATA6, GNAL, GREB1L, GRP, HAUS1, HDHD2, HMSD, HRH4, HSBP1L1, IER3IP1, IMPA2, IMPACT, INO80C, KATNAL2, KCNG2, KCTD1, KDSR, KIAA1328, KLHL14, L3MBTL4, LAMA1, LAMA3, LDLRAD4, LIPG, LMAN1, LOXHD1, LPIN2, LRRC30, MALT1, MAPK4, MAPRE2, MBD1, MBD2, MBP, MC2R, MC4R, MC5R, ME2, MEP1B, METTL4, MEX3C, MIB1, MIMS1, MOCOS, MPPE1, MRO, MTCL1, MYL12A, MYL12B, MYO5B, MYOM1, NAPG, NARS1, NDC80, NDUFV2, NEDD4L, NETO1, NFATC1, NOL4, NPC1, ONECUT2, OSBPL1A, PARD6G, PHLPP1, PIAS2, PIEZO2, PIGN, PIK3C3, PMAIP1, POLI, POTEC, PPP4R1, PRELID3A, PSMA8, PSMG2, PSTPIP2, PTGR3, PTPN2, PTPRM, RAB12, RAB27B, RAB31, RALBP1, RAX, RBBP8, RBFA, RELCH, RIOK3, RIT2, RMC1, RNF125, RNF138, RNF152, RNMT, ROCK1, RPL17, RPRD1A, RTTN, SALL3, SEC11C, SEH1L, SERPINB10, SERPINB11, SERPINB12, SERPINB13, SERPINB2, SERPINB3, SERPINB4, SERPINB5, SERPINB7, SERPINB8, SETBP1, SIGLEC15, SKA1, SLC14A1, SLC14A2, SLC25A52, SLC35D4, SLC39A6, SLC66A2, SMAD2, SMAD4, SMAD7, SMCHD1, SMIM21, SNRPD1, SOCS6, SPIRE1, SS18, ST8SIA3, ST8SIA5, STARD6, SYT4, TAF4B, TCF4, TGIF1, THOC1, TIMM21, TMEM200C, TMX3, TNFRSF11A, TPGS2, TRAPPC8, TSHZ1, TTC39C, TTR, TUBB6, TWSG1, TXNDC2, TXNL1, TXNL4A, TYMS, USP14, VAPA, VPS4B, WDR7, YES1, ZBTB14, ZBTB7C, ZCCHC2, ZNF236, ZNF24, ZNF396, ZNF397, ZNF407, ZNF516, ZNF519, ZNF521, ZNF532, ZSCAN30

Column: 41591_2023_2255_MOESM4_ESM.xlsx-PA-GG_hem_amplifications-Unnamed_2
Caption: methylation classes (Fig. 1c, Extended Data Fig. 1 and Supplementary Table 1). Besides LGG (**2**)  Supplementary Table 2
Genes (8): ADCK2, BRAF, DENND2A, MKRN1, MRPS33, NDUFB2, RAB19, SLC37A3

Column: 41591_2023_2255_MOESM4_ESM.xlsx-PA-GG_hem_deletions-Extended_Data_Table_2_Significant_regions_of_DNA_copy-number_alterations_by_DNA_methylation_class
Caption: methylation classes (Fig. 1c, Extended Data Fig. 1 and Supplementary Table 1). Besides LGG (**2**)  Supplementary Table 2
Genes (28): OR10AG1, OR4A15, OR4A16, OR4C11, OR4C15, OR4C16, OR4C6, OR4P4, OR4S2, OR5AS1, OR5D13, OR5D14, OR5D16, OR5D18, OR5F1, OR5I1, OR5J2, OR5L1, OR5L2, OR5T2, OR5W2, OR8H2, OR8H3, OR8I2, OR8J3, OR8K5, TRIM48, TRIM51

Column: 41591_2023_2255_MOESM4_ESM.xlsx-PA-GG_hem_deletions-Unnamed_6; 41591_2023_2255_MOESM4_ESM.xlsx-EPN_PFB_deletions-Unnamed_10
Caption: methylation classes (Fig. 1c, Extended Data Fig. 1 and Supplementary Table 1). Besides LGG (**2**)  Supplementary Table 2
Genes (24): AMTN, CABS1, CSN1S1, CSN2, CSN3, FDCSP, HTN1, HTN3, MUC7, ODAM, OPRPN, PRR27, SMR3A, SMR3B, STATH, SULT1B1, SULT1E1, UGT2A1, UGT2A2, UGT2B10, UGT2B11, UGT2B28, UGT2B4, UGT2B7

Column: 41591_2023_2255_MOESM4_ESM.xlsx-PA-GG_hem_deletions-Unnamed_8; 41591_2023_2255_MOESM4_ESM.xlsx-EPN_PFA_deletions-Unnamed_3; 41591_2023_2255_MOESM4_ESM.xlsx-MPE_deletions-Unnamed_3
Caption: methylation classes (Fig. 1c, Extended Data Fig. 1 and Supplementary Table 1). Besides LGG (**2**)  Supplementary Table 2
Genes (18): OR11G2, OR11H12, OR11H2, OR11H6, OR4K1, OR4K13, OR4K14, OR4K15, OR4K17, OR4K2, OR4K5, OR4L1, OR4M1, OR4N2, OR4N5, OR4Q3, POTEG, POTEM

Column: 41591_2023_2255_MOESM4_ESM.xlsx-Ganglioglioma_deletions-Unnamed_2; 41591_2023_2255_MOESM4_ESM.xlsx-DNET_deletions-Unnamed_5; 41591_2023_2255_MOESM4_ESM.xlsx-CNS_BCOR_deletions-Unnamed_3
Caption: methylation classes (Fig. 1c, Extended Data Fig. 1 and Supplementary Table 1). Besides LGG (**2**)  Supplementary Table 2
Genes (7): ARL17A, ARL17B, KANSL1, LRRC37A, LRRC37A2, MAPT, STH

Column: 41591_2023_2255_MOESM4_ESM.xlsx-Ganglioglioma_deletions-Unnamed_4
Caption: methylation classes (Fig. 1c, Extended Data Fig. 1 and Supplementary Table 1). Besides LGG (**2**)  Supplementary Table 2
Genes (26): AMBN, AMTN, CABS1, CSN1S1, CSN2, CSN3, ENAM, FDCSP, HTN1, HTN3, MUC7, ODAM, OPRPN, PRR27, SMR3A, SMR3B, STATH, SULT1B1, SULT1E1, UGT2A1, UGT2A2, UGT2B10, UGT2B11, UGT2B28, UGT2B4, UGT2B7

Column: 41591_2023_2255_MOESM4_ESM.xlsx-Ganglioglioma_deletions-Unnamed_9
Caption: methylation classes (Fig. 1c, Extended Data Fig. 1 and Supplementary Table 1). Besides LGG (**2**)  Supplementary Table 2
Genes (6): ODR4, PDC, PLA2G4A, PRG4, PTGS2, TPR

Column: 41591_2023_2255_MOESM4_ESM.xlsx-Ganglioglioma_deletions-Unnamed_10
Caption: methylation classes (Fig. 1c, Extended Data Fig. 1 and Supplementary Table 1). Besides LGG (**2**)  Supplementary Table 2
Genes (53): ADAMTS1, ADAMTS5, APP, ATP5PF, BACH1, CCT8, CLDN17, CLDN8, CYYR1, GABPA, GRIK1, HEMK2, JAM2, KRTAP11-1, KRTAP13-1, KRTAP13-2, KRTAP13-3, KRTAP13-4, KRTAP15-1, KRTAP19-1, KRTAP19-2, KRTAP19-3, KRTAP19-4, KRTAP19-5, KRTAP19-6, KRTAP19-7, KRTAP19-8, KRTAP20-1, KRTAP20-2, KRTAP20-3, KRTAP20-4, KRTAP21-1, KRTAP21-2, KRTAP21-3, KRTAP22-1, KRTAP22-2, KRTAP23-1, KRTAP24-1, KRTAP25-1, KRTAP26-1, KRTAP27-1, KRTAP6-1, KRTAP6-2, KRTAP6-3, KRTAP7-1, KRTAP8-1, LTN1, MAP3K7CL, MRPL39, NCAM2, RWDD2B, TIAM1, USP16

Column: 41591_2023_2255_MOESM4_ESM.xlsx-DNET_amplifications-Extended_Data_Table_2_Significant_regions_of_DNA_copy-number_alterations_by_DNA_methylation_class; 41591_2023_2255_MOESM4_ESM.xlsx-EPN_PFA_amplifications-Unnamed_2; 41591_2023_2255_MOESM4_ESM.xlsx-MPE_amplifications-Extended_Data_Table_2_Significant_regions_of_DNA_copy-number_alterations_by_DNA_methylation_class
Caption: methylation classes (Fig. 1c, Extended Data Fig. 1 and Supplementary Table 1). Besides LGG (**2**)  Supplementary Table 2
Genes (8): ARL17A, ARL17B, KANSL1, LRRC37A, LRRC37A2, MAPT, NSF, STH

Column: 41591_2023_2255_MOESM4_ESM.xlsx-DNET_deletions-Extended_Data_Table_2_Significant_regions_of_DNA_copy-number_alterations_by_DNA_methylation_class; 41591_2023_2255_MOESM4_ESM.xlsx-CNS_BCOR_deletions-Unnamed_2; 41591_2023_2255_MOESM4_ESM.xlsx-CPT_ped_B_deletions-Extended_Data_Table_2_Significant_regions_of_DNA_copy-number_alterations_by_DNA_methylation_class
Caption: methylation classes (Fig. 1c, Extended Data Fig. 1 and Supplementary Table 1). Besides LGG (**2**)  Supplementary Table 2
Genes (34): OR10AG1, OR5AP2, OR5AR1, OR5AS1, OR5D16, OR5F1, OR5I1, OR5J2, OR5M1, OR5M10, OR5M11, OR5M3, OR5M8, OR5M9, OR5T1, OR5T2, OR5T3, OR5W2, OR8H1, OR8H2, OR8H3, OR8I2, OR8J1, OR8J3, OR8K1, OR8K3, OR8K5, OR8U1, OR8U3, OR8U8, OR9G1, OR9G4, OR9G9, TRIM51

Column: 41591_2023_2255_MOESM4_ESM.xlsx-DNET_deletions-Unnamed_3
Caption: methylation classes (Fig. 1c, Extended Data Fig. 1 and Supplementary Table 1). Besides LGG (**2**)  Supplementary Table 2
Genes (20): OR11G2, OR11H12, OR11H2, OR11H4, OR11H6, OR4K1, OR4K13, OR4K14, OR4K15, OR4K17, OR4K2, OR4K5, OR4L1, OR4M1, OR4N2, OR4N5, OR4Q3, POTEG, POTEM, TTC5

Column: 41591_2023_2255_MOESM4_ESM.xlsx-DNET_deletions-Unnamed_4; 41591_2023_2255_MOESM4_ESM.xlsx-MB_G3_deletions-Unnamed_2; 41591_2023_2255_MOESM4_ESM.xlsx-MB_WNT_deletions-Unnamed_2; 41591_2023_2255_MOESM4_ESM.xlsx-CPT_ped_B_deletions-Unnamed_2
Caption: methylation classes (Fig. 1c, Extended Data Fig. 1 and Supplementary Table 1). Besides LGG (**2**)  Supplementary Table 2
Genes (22): AMBN, AMTN, CABS1, CSN1S1, CSN2, CSN3, ENAM, FDCSP, HTN1, HTN3, MUC7, ODAM, OPRPN, PRR27, SMR3A, SMR3B, STATH, SULT1B1, SULT1E1, UGT2A1, UGT2A2, UGT2B4

Column: 41591_2023_2255_MOESM4_ESM.xlsx-DNET_deletions-Unnamed_6
Caption: methylation classes (Fig. 1c, Extended Data Fig. 1 and Supplementary Table 1). Besides LGG (**2**)  Supplementary Table 2
Genes (582): ABCD4, ABHD12B, ABHD4, ACIN1, ACOT1, ACOT2, ACOT4, ACOT6, ACTN1, ACTR10, ACYP1, ADAM20, ADAM21, ADCK1, ADCY4, ADSS1, AHNAK2, AHSA1, AJUBA, AK7, AKAP5, AKAP6, AKT1, ALDH6A1, ALKBH1, AMN, ANG, ANGEL1, ANKRD9, AP1G2, AP4S1, AP5M1, APEX1, AREL1, ARF6, ARG2, ARHGAP5, ARHGEF40, ARID4A, ARMH4, ASB2, ASPG, ATG14, ATG2B, ATL1, ATP5MJ, ATP6V1D, ATXN3, BAG5, BATF, BAZ1A, BBOF1, BCL11B, BCL2L2, BCL2L2-PABPN1, BDKRB1, BDKRB2, BEGAIN, BMP4, BRF1, BRMS1L, BTBD6, BTBD7, C14orf119, C14orf132, C14orf180, C14orf39, C14orf93, CALM1, CARMIL3, CATSPERB, CBLN3, CCDC175, CCDC177, CCDC196, CCDC197, CCDC198, CCDC85C, CCDC88C, CCNB1IP1, CCNK, CDC42BPB, CDC50B, CDCA4, CDH24, CDKL1, CDKN3, CEBPE, CEP128, CEP170B, CFL2, CGRRF1, CHD8, CHGA, CHMP4A, CHURC1, CHURC1-FNTB, CIDEB, CINP, CIPC, CKB, CLBA1, CLEC14A, CLMN, CMA1, CMTM5, CNIH1, COA8, COCH, COQ6, COX16, COX8C, CPNE6, CPSF2, CRIP1, CRIP2, CTSG, CYP46A1, DAAM1, DACT1, DAD1, DCAF11, DCAF4, DCAF5, DDHD1, DDX24, DEGS2, DGLUCY, DHRS1, DHRS2, DHRS4, DHRS4L2, DHRS7, DICER1, DIO2, DIO3, DLGAP5, DLK1, DLST, DMAC2L, DNAAF2, DNAL1, DORIP1, DPF3, DTD2, DYNC1H1, EAPP, EDDM3A, EDDM3B, EFCAB11, EFS, EGLN3, EIF2B2, EIF2S1, EIF5, EMC9, EML1, EML5, ENTPD5, ERG28, ERH, ERO1A, ESR2, ESRRB, EVL, EXD2, EXOC3L4, EXOC5, FAM161B, FAM177A1, FAM181A, FANCM, FBLN5, FBXO33, FBXO34, FCF1, FERMT2, FITM1, FKBP3, FLRT2, FLVCR2, FNTB, FOS, FOXA1, FOXG1, FOXN3, FRMD6, FSCB, FUT8, G2E3, GALC, GALNT16, GARIN2, GCH1, GEMIN2, GLRX5, GMFB, GMPR2, GNG2, GNPNAT1, GOLGA5, GON7, GPATCH2L, GPHB5, GPHN, GPR132, GPR135, GPR137C, GPR33, GPR65, GPR68, GPX2, GSC, GSKIP, GSTZ1, GTF2A1, GZMB, GZMH, HAUS4, HEATR4, HEATR5A, HECTD1, HHIPL1, HIF1A, HNRNPC, HOMEZ, HSP90AA1, HSPA2, IFI27, IFI27L1, IFI27L2, IFT43, IL25, INF2, INSM2, IPO4, IRF2BPL, IRF9, ISCA2, ISM2, ITPK1, JAG2, JDP2, JKAMP, JPH4, KCNH5, KCNK10, KCNK13, KHNYN, KIAA0586, KIF26A, KLC1, KLHDC1, KLHDC2, KLHL28, KLHL33, KTN1, L2HGDH, L3HYPDH, LGALS3, LGMN, LIN52, LRFN5, LRP10, LRR1, LRRC74A, LTB4R, LTB4R2, LTBP2, LYSET, MAP3K9, MAP4K5, MAPK1IP1L, MARK3, MAX, MBIP, MDGA2, MDP1, MED6, METTL17, METTL3, MGAT2, MIA2, MIDEAS, MIPOL1, MIS18BP1, MLH3, MMP14, MNAT1, MOAP1, MOK, MRPL52, MTA1, MTHFD1, MYH6, MYH7, NAA30, NDRG2, NDUFB1, NEDD8, NEDD8-MDP1, NEK9, NEMF, NFATC4, NFKBIA, NGB, NGDN, NID2, NIN, NKX2-1, NKX2-8, NOP9, NOVA1, NOXRED1, NPAS3, NPC2, NRDE2, NRL, NRXN3, NUBPL, NUDT14, NUMB, NYNRIN, OR10G2, OR10G3, OR11G2, OR11H12, OR11H2, OR11H4, OR11H6, OR4E2, OR4K1, OR4K13, OR4K14, OR4K15, OR4K17, OR4K2, OR4K5, OR4L1, OR4M1, OR4N2, OR4N5, OR4Q3, OR5AU1, OR6S1, OSGEP, OTUB2, OTX2, OXA1L, PABPN1, PACS2, PALS1, PAPLN, PAPOLA, PARP2, PAX9, PCK2, PCNX1, PCNX4, PELI2, PGF, PIGH, PIP4P1, PLD4, PLEK2, PLEKHD1, PLEKHG3, PLEKHH1, PNMA1, PNN, PNP, POLE2, POMT2, POTEG, POTEM, PPM1A, PPP1R13B, PPP1R36, PPP1R3E, PPP2R3C, PPP2R5C, PPP2R5E, PPP4R3A, PPP4R4, PRIMA1, PRKCH, PRKD1, PRMT5, PRORP, PROX2, PRPF39, PSEN1, PSMA3, PSMA6, PSMB11, PSMB5, PSMC1, PSMC6, PSME1, PSME2, PTGDR, PTGER2, PTGR2, PTPN21, PYGL, RAB15, RAB2B, RABGGTA, RAD51B, RALGAPA1, RBM23, RBM25, RCOR1, RDH11, RDH12, REC8, REM2, RGS6, RHOJ, RIN3, RIOX1, RIPK3, RNASE1, RNASE10, RNASE11, RNASE12, RNASE13, RNASE2, RNASE3, RNASE4, RNASE6, RNASE7, RNASE8, RNASE9, RNF31, RPGRIP1, RPL10L, RPL36AL, RPS29, RPS6KA5, RPS6KL1, RTL1, RTN1, RTRAF, SALL2, SAMD15, SAMD4A, SAV1, SCFD1, SDR39U1, SEC23A, SEL1L, SERPINA1, SERPINA10, SERPINA11, SERPINA12, SERPINA3, SERPINA4, SERPINA5, SERPINA6, SERPINA9, SETD3, SGPP1, SIPA1L1, SIVA1, SIX1, SIX4, SIX6, SLC10A1, SLC22A17, SLC24A4, SLC25A21, SLC25A29, SLC25A47, SLC35F4, SLC38A6, SLC39A2, SLC39A9, SLC7A7, SLC7A8, SLC8A3, SLIRP, SMOC1, SNAPC1, SNW1, SNX6, SOCS4, SOS2, SPATA7, SPTB, SPTLC2, SPTSSA, SRP54, SRSF5, SSTR1, STON2, STRN3, STXBP6, STYX, SUPT16H, SUSD6, SYNDIG1L, SYNE2, SYNE3, SYNJ2BP, SYNJ2BP-COX16, SYT16, TBPL2, TC2N, TCL1A, TCL1B, TDP1, TDRD9, TECPR2, TEDC1, TEP1, TEX22, TGFB3, TGM1, THTPA, TIMM9, TINF2, TM9SF1, TMED10, TMED8, TMEM121, TMEM179, TMEM229B, TMEM253, TMEM260, TMEM63C, TMX1, TNFAIP2, TOGARAM1, TOMM20L, TOX4, TPPP2, TRAF3, TRAPPC6B, TRIM9, TRIP11, TRMT5, TRMT61A, TSHR, TSSK4, TTC5, TTC7B, TTC8, TTC9, TTLL5, TXNDC16, UBR7, UNC79, VASH1, VCPKMT, VIPAS39, VRK1, VRTN, VSX2, VTI1B, WARS1, WDHD1, WDR20, WDR25, WDR89, XRCC3, YLPM1, YY1, ZBTB1, ZBTB25, ZBTB42, ZC2HC1C, ZC3H14, ZDHHC22, ZFHX2, ZFP36L1, ZFYVE1, ZFYVE21, ZFYVE26, ZNF219, ZNF410, ZNF839

Column: 41591_2023_2255_MOESM4_ESM.xlsx-A_IDH_deletions-Extended_Data_Table_2_Significant_regions_of_DNA_copy-number_alterations_by_DNA_methylation_class
Caption: methylation classes (Fig. 1c, Extended Data Fig. 1 and Supplementary Table 1). Besides LGG (**2**)  Supplementary Table 2
Genes (41): OR10AG1, OR4C6, OR5AK2, OR5AP2, OR5AR1, OR5AS1, OR5D13, OR5D14, OR5D16, OR5D18, OR5F1, OR5I1, OR5J2, OR5L1, OR5L2, OR5M1, OR5M10, OR5M11, OR5M3, OR5M8, OR5M9, OR5T1, OR5T2, OR5T3, OR5W2, OR8H1, OR8H2, OR8H3, OR8I2, OR8J1, OR8J3, OR8K1, OR8K3, OR8K5, OR8U1, OR8U3, OR8U8, OR9G1, OR9G4, OR9G9, TRIM51

Column: 41591_2023_2255_MOESM4_ESM.xlsx-A_IDH_deletions-Unnamed_2
Caption: methylation classes (Fig. 1c, Extended Data Fig. 1 and Supplementary Table 1). Besides LGG (**2**)  Supplementary Table 2
Genes (16): ZNF155, ZNF221, ZNF222, ZNF223, ZNF224, ZNF225, ZNF226, ZNF227, ZNF230, ZNF233, ZNF234, ZNF235, ZNF283, ZNF284, ZNF404, ZNF45

Column: 41591_2023_2255_MOESM4_ESM.xlsx-A_IDH_deletions-Unnamed_3
Caption: methylation classes (Fig. 1c, Extended Data Fig. 1 and Supplementary Table 1). Besides LGG (**2**)  Supplementary Table 2
Genes (197): AKAP11, ALG11, ALG5, ALOX5AP, AMER2, ARL11, ATP12A, ATP7B, ATP8A2, B3GLCT, BRCA2, C1QTNF9, C1QTNF9B, CAB39L, CBY2, CCDC122, CCDC169, CCDC169-SOHLH2, CCDC70, CCNA1, CDADC1, CDK8, CDX2, CKAP2, CNMD, COG3, COG6, CPAP, CPB2, CRYL1, CSNK1A1L, CYSLTR2, DCLK1, DGKH, DHRS12, DIAPH3, DLEU7, DNAJC15, EBPL, EEF1AKMT1, ELF1, ENOX1, EPSTI1, ERICH6B, ESD, EXOSC8, FAM124A, FAM216B, FGF9, FLT1, FLT3, FNDC3A, FOXO1, FREM2, FRY, GJA3, GJB2, GJB6, GPALPP1, GPR12, GSX1, GTF2F2, GTF3A, HMGB1, HNRNPA1L2, HSPH1, HTR2A, IFT88, IL17D, INTS6, ITM2B, KATNAL1, KBTBD6, KBTBD7, KCNRG, KCTD4, KL, KLHL1, KPNA3, LACC1, LATS2, LCP1, LHFPL6, LNX2, LPAR6, LRCH1, MAB21L1, MED4, MEDAG, MICU2, MIPEP, MLNR, MPHOSPH8, MRPL57, MRPS31, MTIF3, MTMR6, MTRF1, MTUS2, N4BP2L1, N4BP2L2, NAA16, NBEA, NEK3, NEK5, NHLRC3, NUDT15, NUFIP1, NUP58, OLFM4, PABPC3, PAN3, PARP4, PCDH17, PCDH20, PCDH8, PCDH9, PDS5B, PDX1, PHF11, POLR1D, POMP, POSTN, PROSER1, PRR20A, PRR20B, PRR20C, PRR20D, PRR20E, PSPC1, RASL11A, RB1, RCBTB1, RCBTB2, RFC3, RFXAP, RGCC, RNASEH2B, RNF17, RNF6, RPL21, RUBCNL, RXFP2, SACS, SAP18, SERP2, SERPINE3, SERTM1, SETDB2, SGCG, SHISA2, SIAH3, SKA3, SLC25A15, SLC25A30, SLC46A3, SLC7A1, SMAD9, SOHLH2, SPART, SPATA13, SPRYD7, STARD13, STOML3, SUCLA2, SUGT1, SUPT20H, TDRD3, TEX26, THSD1, TMEM272, TNFRSF19, TNFSF11, TPT1, TPTE2, TRIM13, TRPC4, TSC22D1, TTL, TUBA3C, UBL3, UFM1, URAD, USP12, USPL1, UTP14C, VPS36, VWA8, WASF3, WBP4, WDFY2, XPO4, ZAR1L, ZC3H13, ZDHHC20, ZMYM2, ZMYM5

Column: 41591_2023_2255_MOESM4_ESM.xlsx-A_IDH_deletions-Unnamed_5
Caption: methylation classes (Fig. 1c, Extended Data Fig. 1 and Supplementary Table 1). Besides LGG (**2**)  Supplementary Table 2
Genes (248): ADM, AKIP1, AMPD3, ANO9, AP2A2, APBB1, ARFIP2, ART1, ART5, ASCL2, ASCL3, B4GALNT4, BET1L, BMAL1, BRSK2, BTBD10, C11orf16, C11orf21, C11orf42, CALCA, CALCB, CARS1, CAVIN3, CCKBR, CD151, CD81, CDHR5, CDKN1C, CEND1, CHID1, CHRNA10, CIMAP1A, CNGA4, COPB1, CRACR2B, CSNK2A3, CTR9, CTSD, CYB5R2, CYP2R1, DCHS1, DEAF1, DENND2B, DENND5A, DKK3, DNHD1, DRD4, DUSP8, EIF3F, EIF4G2, EPS8L2, FAR1, FHIP1B, GALNT18, GATD1, HBB, HBD, HBE1, HBG1, HBG2, HPX, HRAS, IFITM1, IFITM10, IFITM2, IFITM3, IFITM5, IGF2, ILK, INS, INS-IGF2, INSC, IPO7, IRAG1, IRF7, KCNQ1, KRTAP5-1, KRTAP5-2, KRTAP5-3, KRTAP5-4, KRTAP5-5, KRTAP5-6, LMNTD2, LMO1, LRRC56, LSP1, LYVE1, MICAL2, MMP26, MOB2, MRGPRE, MRGPRG, MRPL17, MRPL23, MUC2, MUC5B, MUC6, NAP1L4, NLRP10, NLRP14, NLRP6, NRIP3, NUP98, OLFML1, OR10A2, OR10A3, OR10A4, OR10A5, OR10A6, OR2AG1, OR2AG2, OR2D2, OR2D3, OR51A2, OR51A4, OR51A7, OR51B2, OR51B4, OR51B5, OR51B6, OR51D1, OR51E1, OR51E2, OR51F1, OR51F2, OR51G1, OR51G2, OR51I1, OR51I2, OR51L1, OR51M1, OR51Q1, OR51S1, OR51T1, OR51V1, OR52A1, OR52A5, OR52B2, OR52B4, OR52B6, OR52D1, OR52E2, OR52E4, OR52E6, OR52E8, OR52H1, OR52I1, OR52I2, OR52J3, OR52K1, OR52K2, OR52L1, OR52M1, OR52N1, OR52N2, OR52N4, OR52N5, OR52R1, OR52W1, OR56A1, OR56A3, OR56A4, OR56A5, OR56B1, OR56B4, OR5P2, OR5P3, OR6A2, OSBPL5, OVCH2, PARVA, PDE3B, PGAP2, PGGHG, PHLDA2, PHRF1, PIDD1, PKP3, PNPLA2, POLR2L, PPFIBP2, PSMA1, PSMD13, PTDSS2, PTH, RASSF10, RASSF7, RBMXL2, RHOG, RIC3, RIC8A, RNF141, RNH1, RPL27A, RPLP2, RRAS2, RRM1, RRP8, SBF2, SCGB1C1, SCT, SCUBE2, SIGIRR, SIRT3, SLC25A22, SLC67A1, SMPD1, SPON1, STIM1, STK33, SWAP70, SYT8, SYT9, TAF10, TALDO1, TEAD1, TH, TIMM10B, TMEM41B, TMEM80, TMEM9B, TNNI2, TNNT3, TOLLIP, TPP1, TRIM21, TRIM22, TRIM3, TRIM34, TRIM5, TRIM6, TRIM6-TRIM34, TRIM66, TRIM68, TRPM5, TSPAN32, TSPAN4, TSSC4, TUB, UBQLN3, UBQLNL, USP47, WEE1, ZBED5, ZNF143, ZNF195, ZNF214, ZNF215
